Gene lists read by software from the paper's tables and supplementary files (Rummagene). Names were converted to human gene symbols, whatever the organism studied; row order is not kept.

Genes (20): STK11 ALK MSH2 RAD51C BRIP1 RB1 RAD51D CHEK2 NBN NF1 BUB1B TP53 BRCA2 XPC PMS2 MSH6 ATM FANCG PALB2 BRCA1
Column: 41598_2022_4791_MOESM8_ESM.xlsx-Sheet_1-Gene_Symbol
Caption: S3. These variants were present in 76 of the patients (Fig. 2, Supplementary Table **S4**)  Supplementary Table S4

Paper: PMC8763903
